Source: Rummagene, which extracts columns of genes from supplementary tables. Genes are given as human symbols even where the study used another organism, and not in the table's order.

Genes (10): PLAC8, SUPT20H, C9, C5, C4A, C7, C2, C12orf57, C6, C3
Column: 10803_2018_Article_3621.nxml--Unnamed_7
Caption: IQ difference between each individual with ASD and the matched control subject was ± **1**  Characteristics of the ASD and TD groupsNon-verbC1C2C3C4C5C6C7C8C9C10C11C12C13C14C15

Paper: PMC6394790
